Source: Rummagene, which extracts columns of genes from supplementary tables. Genes are given as human symbols even where the study used another organism, and not in the table's order.

Genes (8): CCL2, GAPDH, IL10, IL6, OCLN, TJP1, TLR4, TNF
Column: v1.xml-Table_1-Gene

Paper: PMC13525043
